Source: Rummagene, which extracts columns of genes from supplementary tables. Genes are given as human symbols even where the study used another organism, and not in the table's order.

Genes (457): AGK, PNO1, LMF2, MICAL2, B3GNT2, IL17C, LTBP4, SIGLEC10, ZNF835, GRAMD1A, VCX2, SIRT6, EIF5A, RAB36, DDA1, HAP1, TCL1A, SERINC2, ACTL8, PDIA3, EHD1, MLX, SEMA4C, TAF9B, ATXN1, SF3B4, TET3, ZNF155, ADPGK, GAB1, AKTIP, PSAP, PRRC2A, CRTC2, RFPL4B, RPH3AL, CENPX, ARMCX5-GPRASP2, SOX13, CHST13, ERFL, BMP15, SDS, PROSER1, WDR76, BPGM, DDX3X, RGPD6, EPS15L1, MKRN3, PHF8, G6PD, SEC22A, SEC22B, FOXN2, NCBP2AS2, JRKL, EPPK1, MAGEA2B, TECR, GMFB, YWHAE, PRAMEF20, MAPK8, RHOXF1, SLC17A9, THOC6, EPN1, HAUS3, ACCSL, FASTKD3, SLC6A3, TNFRSF12A, POTEF, ANXA3, NLRP11, PDGFB, H1-0, GIT2, DLST, WDR74, DDX5, DPF1, ID1, CDC42EP5, ARHGEF33, AP1S1, KPNA7, TM9SF2, THBS1, CTTN, DHRSX, BEST1, OR3A1, ESCO2, SDE2, BSDC1, MGRN1, UHRF1, H3-4, PGLS, KLHL11, RTL8A, EDRF1, BCL10, HLA-F, USP2, AFF1, KMT2D, GYG1, LRRK1, PRMT3, LYPD4, RTL8B, KDM5C, PPP1CB, ZNF728, ARHGAP33, NLRP13, DDOST, NRBP1, SRCAP, IPO8, H2BC21, MRPL2, C3orf38, GET3, TSPYL2, ZC3H3, ANK3, SVOPL, ALPP, TEX13C, MAP1LC3A, YJU2, GOLGA3, DHX40, PAIP1, NCAPG2, CSTF2, SMARCB1, MYBBP1A, ETV3, HMCES, OTX2, HBA1, VAMP7, TOM1L1, ATN1, GPR50, POMC, PES1, PAGE1, PNMA5, PER2, GTF2E1, TTC28, PRAMEF10, DOP1A, RNF14, ING3, FAM13A, DPF2, EEF2, RFPL2, ATL2, RFPL4A, RAB1B, CAP2, PRKCG, MAGEC2, SEPTIN9, CCDC25, SEPTIN6, DDX59, HSPA12B, TMEM128, EFCAB10, CAMTA2, ENDOV, RBM23, P2RY8, C12orf57, TLE6, GPD2, FPGS, NDOR1, KLF2, ARHGEF9, BNIP3, ZNF473, CCNJ, SDHD, OLAH, SFR1, FAM174C, NUP133, ZNF98, VCX3B, WDR75, CSRP1, SMYD5, TOR2A, SPATC1L, DERPC, BICC1, SYNE4, FKBP1A, TRAPPC1, STIP1, NRF1, PROSER3, ID2, ZNF384, OSBPL10, COPS8, WFS1, BMP6, RGPD5, OAT, SCAMP4, BTBD2, L3MBTL1, PHACTR3, HBA2, DDX43, MOK, KRTAP10-6, NMT1, NOCT, EPHX1, HSPA4L, SLC12A3, HBS1L, TFB2M, SMN2, SDC4, FTH1, DBR1, RIN3, CBR4, SMN1, MYADM, IGFALS, SRPK3, ZIM2, TUBG2, RNF138, PRDM10, LAD1, STXBP3, ATP5F1C, FRMD3, VAMP2, NUMB, RBM48, ZNF678, UBALD1, BLOC1S3, CTTNBP2NL, KXD1, ZNF223, IDI1, RIOK2, SLC7A8, SUSD6, HERC6, PTER, ZHX3, PRAMEF8, ZDHHC8, TTC32, SUPV3L1, RBM42, PIP4K2C, PARVG, ZNF585A, RNF38, RNF122, USP11, NLRP9, EHMT1, MDM2, THOC1, C20orf96, DBH, FLNA, MED16, NKX3-1, LOC128125822, BSG, RANBP3, SYT2, FTCD, USF1, FAM209A, MRTFB, AAMP, MARCHF7, ABHD2, LRRN4, ADAR, PEX14, PTTG1, ZNF28, PTPRG, GCC1, DDX47, EIF4A1, NEDD1, SNAI1, CHAMP1, DERA, CHTF8, XTBD1, DHRS3, SECISBP2L, RAC2, NET1, HMGN2, KATNAL1, TRAF3IP2, PIP5K1A, XAB2, ORC5, NOL4L, LRRTM4, TENT5C, CXorf38, SMU1, CFAP157, KANSL2, RFPL4AL1, CCDC169-SOHLH2, DDX11, ZCCHC12, QPCTL, UQCC1, MKS1, GCSH, CTU2, SBK3, PCP4L1, RGPD8, SCGB2B2, PLXNB3, GRHL1, HSPA1B, UTP11, GPRASP3, PPP1R15A, PRR15, KLHL7, WDTC1, ZNF468, CDK2AP2, MRPL39, SERPINB9, EVPL, PPP2R5C, ZNF429, CUL5, HSPB1, SLC35G1, ZFP36, CARMIL1, STON1-GTF2A1L, H1-1, TMSB10, ISCU, SRSF6, EZHIP, MAD2L1BP, SLC13A3, DCLRE1A, TMEM150B, KHDC4, RABGGTB, PNPLA2, MCOLN1, SNRNP40, RAB8A, PSMC3IP, PIGY, DLGAP5, IDE, TTC5, FUZ, STEEP1, SKP2, VCX3A, KLC2, RUNX1, TMEM134, DEPP1, PABPN1L, BORCS5, ANKRD13C, ZNF850, DCAF1, FDFT1, DGCR6L, NFKBIA, COPG1, UBOX5, DAND5, GADD45B, FSD2, CHIC2, PPP1R12B, LIPE, RASL11A, RND1, TSPEAR, ZNF721, UFM1, LDOC1, TNFSF9, ANKRD53, SYSRN, MIDEAS, MTERF3, ZNF337, LIN9, SH3KBP1, PRELID2, LAPTM4A, WEE2, CTNNB1, SULF2, GDAP1, CACNG7, POTEJ, DAAM2, STT3A, ATXN2L, STIL, CFL1, TRAPPC5, PTP4A1, XYLT1, PCDH10, MGAT5B, SLX4IP, ATG16L1, ZNF765, ZNF596, BCAS4, GBX1, SFN, GOLGA7, TFAP4, ZNF296, PLGRKT, PEBP4, GOT2, HRNR
Column: pbio.3001682.s004.xlsx-deseq_TypeIIvsMorula_up-Type_II_arrested_versus_morula_up-regulated
Caption: **S4 Data**  All differentially regulated genes/TEs identified in this study.(XLSX)  Click here for additional data file

Genes (455): PEX14, MYBBP1A, IPO8, CCNJ, ATXN1, MLX, MRPL39, TFB2M, BORCS5, YJU2, SLC7A8, ATG16L1, OLAH, SFR1, RTL8B, KPNA7, PCP4L1, SRCAP, ISCU, VAMP7, GDAP1, EIF5A, ERFL, NUMB, EHD1, KHDC4, RAB1B, TRAF3IP2, SRSF6, GBX1, SCAMP4, DGCR6L, L3MBTL1, ANKRD13C, ABHD2, EIF4A1, TNFRSF12A, QPCTL, BSDC1, SEPTIN9, JRKL, PDIA3, THBS1, ZNF468, TENT5C, DOP1A, DAAM2, RND1, CHST13, TRAPPC1, CAMTA2, GOLGA3, COPS8, GPD2, KATNAL1, IDE, ARHGAP33, PIP5K1A, AKTIP, SLC6A3, TMSB10, SDS, RGPD5, FASTKD3, POTEF, MAGEA2B, COPG1, ATP5F1C, DDX47, HBS1L, ATN1, ZNF596, RAB8A, SEPTIN6, CRTC2, DHRS3, CHTF8, MKRN3, NMT1, PGLS, SUPV3L1, DHRSX, KLHL7, NCBP2AS2, FRMD3, XYLT1, UQCC1, KLC2, ZNF765, PRAMEF10, GIT2, SLC17A9, FTCD, ZFP36, ENDOV, DHX40, H1-1, PNPLA2, P2RY8, GADD45B, GAB1, RANBP3, BEST1, BCAS4, KANSL2, PIP4K2C, TTC5, RFPL4A, GRAMD1A, KMT2D, ACTL8, ATL2, FTH1, PPP1R12B, PIGY, SBK3, SVOPL, GPR50, NLRP11, ING3, DLGAP5, USP11, STEEP1, SERINC2, RBM48, B3GNT2, HSPB1, G6PD, HSPA12B, STIP1, NEDD1, SEMA4C, HBA1, NOL4L, RAB36, SLC35G1, CHAMP1, NFKBIA, GCSH, NLRP13, PTP4A1, HAP1, ANKRD53, USP2, OAT, HAUS3, SUSD6, KLF2, MAP1LC3A, MAGEC2, PHF8, MDM2, SOX13, TMEM150B, TAF9B, LIN9, HBA2, PSMC3IP, ESCO2, BPGM, C12orf57, ORC5, PHACTR3, SULF2, OSBPL10, RUNX1, RNF38, SDC4, CSTF2, GPRASP3, KDM5C, TFAP4, STT3A, BNIP3, MKS1, PLXNB3, ZNF384, PROSER1, DDX5, FAM13A, RABGGTB, H3-4, C20orf96, LRRTM4, TET3, CTU2, RGPD6, SYNE4, SCGB2B2, PER2, STON1-GTF2A1L, PTPRG, GOT2, SIGLEC10, FPGS, ARMCX5-GPRASP2, RHOXF1, EPN1, RFPL2, XTBD1, ANXA3, RAC2, ZIM2, THOC6, DBH, FOXN2, DDX11, FAM174C, LDOC1, DPF1, ZNF28, FLNA, TM9SF2, CFL1, SPATC1L, EZHIP, WDR75, UBALD1, PPP1CB, KRTAP10-6, ZNF296, GTF2E1, PRKCG, PRAMEF20, LAPTM4A, ADAR, SMU1, DCLRE1A, CACNG7, CDK2AP2, PROSER3, LIPE, SKP2, MYADM, ZC3H3, NUP133, FSD2, BMP6, DBR1, DAND5, PDGFB, DEPP1, SMN1, CXorf38, SLX4IP, UFM1, ANK3, SMN2, IGFALS, RPH3AL, TLE6, NRBP1, HERC6, DDX43, LTBP4, KLHL11, EVPL, PARVG, DERPC, SYSRN, AP1S1, XAB2, ZNF155, BSG, GET3, TSPEAR, UHRF1, ATXN2L, MRTFB, PPP2R5C, ALPP, DDOST, NRF1, HSPA1B, RNF138, NOCT, DPF2, ZNF223, ID1, THOC1, PRR15, MRPL2, TOM1L1, H1-0, DCAF1, SERPINB9, PAGE1, RIOK2, ARHGEF9, BICC1, AFF1, UTP11, VAMP2, MICAL2, VCX3B, IDI1, SRPK3, TNFSF9, CTNNB1, ZNF429, LYPD4, CARMIL1, UBOX5, PABPN1L, PRRC2A, SFN, TTC28, ZNF721, BMP15, DLST, PNO1, SNRNP40, ZNF473, ARHGEF33, SYT2, RBM42, AAMP, NCAPG2, PAIP1, SH3KBP1, SEC22B, DDX3X, YWHAE, EFCAB10, SF3B4, RIN3, DDX59, CAP2, ZNF850, CBR4, TEX13C, LMF2, ID2, ETV3, CFAP157, WEE2, MAD2L1BP, EPPK1, WFS1, MOK, RASL11A, LRRK1, TSPYL2, PES1, LAD1, ZHX3, MGRN1, ZNF678, TMEM128, ZNF728, GYG1, RBM23, WDR76, EDRF1, SIRT6, BLOC1S3, SDE2, PPP1R15A, PEBP4, C3orf38, POTEJ, BCL10, CHIC2, ZNF835, BTBD2, SLC12A3, PTER, PLGRKT, NLRP9, NDOR1, NKX3-1, CCDC25, POMC, OTX2, HMCES, MCOLN1, WDR74, CENPX, HMGN2, ZNF98, KXD1, ZNF337, GMFB, SNAI1, RGPD8, FAM209A, IL17C, SECISBP2L, DERA, MTERF3, SEC22A, ADPGK, ZNF585A, RNF14, PSAP, CUL5, OR3A1, ZDHHC8, PRELID2, CTTNBP2NL, ZCCHC12, CSRP1, SMYD5, CDC42EP5, EHMT1, MED16, FUZ, ACCSL, H2BC21, TMEM134, EEF2, NET1, TUBG2, PNMA5, MIDEAS, WDTC1, DDA1, SDHD, TCL1A, PRAMEF8, PTTG1, FDFT1, STXBP3, PRMT3, LRRN4, MGAT5B, USF1, EPS15L1, TTC32, HLA-F, AGK, HRNR, HSPA4L, CCDC169-SOHLH2, CTTN, RFPL4B, TRAPPC5, MAPK8, TECR, GRHL1, GOLGA7, FKBP1A, PCDH10, GCC1, TOR2A, VCX2, RNF122, PRDM10, VCX3A, RTL8A, SMARCB1, STIL, RFPL4AL1, SLC13A3, EPHX1
Column: pbio.3001682.s004.xlsx-deseq_TypeIIvsMorula_up-Unnamed_1
Caption: **S4 Data**  All differentially regulated genes/TEs identified in this study.(XLSX)  Click here for additional data file

Genes (1275): MAP1LC3B2, ARRDC4, LSM7, TESC, THOC7, NPIPB6, RHOV, CEACAM19, ISY1, REP15, CLDND2, VCF2, SETSIP, COPS9, SLC35E4, POP5, CT47A8, PMEPA1, BCL6, PRKX, DYNC2I1, DDX1, GIP, SOD1, PRKCI, NETO2, CERS1, PSMB4, MDP1, SLC25A43, SDAD1, TMEM11, PAFAH1B3, C19orf84, TRIR, MMP11, PCBD2, ERCC8, UQCRHL, GGA2, CBX4, FAM241A, RPS7, NTNG1, HOMER1, ENAH, SLC61A1, RAP1A, KPNA4, SLC16A8, ENC1, PNRC1, ROCK1, OCEL1, SPTLC2, P4HA1, TRIM28, RCOR1, NOG, RXYLT1, PGAM4, KATNA1, CD209, NDUFA1, TIAL1, DSE, SYPL1, H2BC18, RBFA, LATS2, SRD5A3, SMIM45, CSK, TMEM101, PEA15, KLHL42, GALR3, ATP5F1B, CD53, CCM2L, MAN1A2, DHX36, ANKRD11, H2BC6, TEX261, FBXO9, SMIM20, C9orf43, REC8, PTH2, DPH6, FOXI3, SAT2, NEDD8-MDP1, GAGE12D, GDF1, ANO8, GJA1, TMBIM4, LSM5, ANKRD26, RHOB, GGTLC1, IER5, E2F3, NT5DC1, ABRAXAS1, SPTSSA, CCDC174, IFT74, CIMAP1B, SMARCA4, KRTAP10-8, H2BC17, RPLP2, GLRX5, PITPNC1, ALG5, CREBL2, PDZD8, MTHFS, FGF13, ARID1A, LOC128706666, TCF12, COLEC12, PURB, NEK7, UBE2L5, PDCL2, MEIOB, MAPK1, B3GAT2, OAZ3, CDC34, TRIM65, BLOC1S4, EBPL, PLBD1, HSFX2, CCT8, HEATR4, PRP4K, KTI12, DGKH, PURA, PNCK, NPIPA7, GAGE12C, CTAG1B, GAL3ST1, GRAPL, MYL5, NSA2, POGK, EIF3F, TYW3, ZMAT2, MORF4L1, TMEM147, SMYD2, MTCL1, SLC25A5, CHRNB3, NDUFB2, MAP3K8, MRPL15, AAMDC, RNF225, AVPR2, CCDC112, HOOK3, ATP11C, LANCL2, SRP19, PNPLA5, CPEB3, BAMBI, CTSB, LOC102723553, TMEM74B, GAGE12F, DHRS11, SCRT2, FAM120A, GDF11, ZCRB1, ARR3, NUPR2, TBC1D3E, H2AB2, ANXA11, PNKP, AKAP12, GABPB2, RAB6C, KHDRBS3, FYN, NDUFB8, ZNF385C, C9orf40, GDE1, CIAO2A, PLEKHH1, FAM168B, NTSR1, BRD7, AK6, MOV10L1, PLEKHA8, GAREM1, NCBP1, AKR7A3, RIC8B, UBE2Q1, TBC1D3K, TXNL4A, VKORC1L1, RNF39, SMIM26, DLAT, TDP2, SMIM10L2A, COCH, UCN, IL17RA, MARVELD3, TSEN15, SLC25A15, METTL22, H3C11, NSMAF, MRPS27, RPL30, ST3GAL3, ALG1L2, MRPS10, RBBP8NL, KRI1, HDGFL2, PDCD7, RPRML, TMEM164, LKAAEAR1, C20orf144, TOMM20L, RNF31, NBPF19, CYREN, AIDA, VPREB1, ZNRF3, TRPT1, ERBB2, SOX4, ITGB7, PRMT5, SNAPIN, NSRP1, DNAJC25-GNG10, NTN5, RPS24, UBE2D2, GRB10, TBC1D3H, NPBWR2, LCTL, TRIM39-RPP21, EIF3K, MRPS21, ZNF740, SYVN1, TIMM29, CCDC188, EXOSC8, AKR1C3, SSTR4, RPL26, SRMS, LYN, CFDP1, OGFOD3, VHL, TRIM24, FA2H, NLK, RUNDC1, LRRC37B, TEKT4, TECPR1, CDC25B, TYRO3, ZBTB44, ADRA1D, ANKRD55, HBE1, PPP2R5D, PGP, IPMK, TPGS1, NHSL2, GNG5, SNRNP70, FECH, TIMM10, RAB4B, SEPTIN3, ZMAT3, SYCE3, SELENOT, YDJC, SURF2, KIN, ETV2, SMIM10L1, KPNB1, LPO, PAGR1, ZNF581, RBM15B, SWI5, RPS20, NBPF10, AFG3L2, PDE8A, LYSET, CLN6, KCNQ2, MALSU1, RPAIN, ABHD16B, STKLD1, ZDHHC16, SHISAL1, BRWD3, SREK1IP1, ABHD1, GOSR1, RENBP, GLRX2, MIS18A, TBC1D3C, RHCE, C19orf85, TMEM65, AGAP9, MARK4, CAPNS1, LNX1, SOWAHD, MFF, MICOS13, FKBP1B, TUBB3, TIMM8B, ABHD17C, RGS10, SHISA8, GALNT6, DNAJB2, CSNK2A3, ZCCHC3, HNRNPDL, DUSP9, FMR1, RIMBP3B, GNG10, NUDT6, MPRIP, DMAC1, RPS11, SETD6, BHLHE23, UTP3, RPP40, LOC128706665, COQ5, MYO1C, ANKRD60, UBXN8, DBF4, KDM4C, CHRNA5, ASPDH, NAP1L1, PRDM14, MPC1L, HOXB4, PCSK1N, ZNF888, PCNX2, BASP1, WEE1, SLC22A17, EPRS1, URGCP-MRPS24, PDSS1, WBP2NL, DPP4, NALF2, ERLEC1, LOC102724200, SLC25A6, OXCT1, CENPW, SOX10, CMC1, GTF3C4, TRPM2, PUS3, CLEC11A, AMMECR1, GNAQ, CT47A11, ITIH6, KDM2B, TOMM70, TBC1D3F, SF3B5, SLC35B1, KCNMB4, UBE2E1, TRIM33, TRIB1, KIF16B, TMEM54, XIAP, MTX1, S100A10, IKBIP, GAGE12H, TSPY10, NPIPB8, LAMP1, TLE1, DPRX, STK17A, UQCC2, TMSB15B, NDUFAF2, LILRA4, SLA2, CIMIP2A, CACNG6, RPL28, NDUFB4, SSRP1, SOX3, ZNF674, NDUFS4, ZNF516, KHDC1L, LRFN4, SLC37A3, H2AC15, PHF20L1, ZNF236, IRF2BP1, RPS29, ERAS, MRPL16, ATG10, ZFYVE28, NFATC2IP, LAMA1, CRYBB1, TUBB4B, TAP1, DFFA, SELENOO, CCDC175, TPT1, RPL39, COX7B2, SULT1A2, ACSL3, H2AC20, ATP5MF, TRMO, PLEKHA1, PPM1N, PABPC1, TMEM256, TM9SF1, LYG2, LARGE2, MSRB3, CHST11, SH3GLB2, BTBD3, TCEAL8, RPL19, UBE3A, PANX2, HSPE1, RPS10, BAIAP2L2, ARL4A, HRH3, DNAJC19, OSM, GXYLT2, LRRC37A, CT47A6, ESRRB, CHMP4B, HNRNPA1L2, C1QTNF5, C20orf204, VPS26B, DONSON, ERN2, RPP21, ZBTB7A, ASPNAT, L1TD1, ATP5MGL, SLC6A8, HSFX1, CT47A1, AVP, ETNPPL, PILRA, GPR4, RBMS1, MIEN1, GPR174, ENY2, PPAN, UAP1, MTHFD2L, POU5F1B, COMMD6, PAFAH1B1, NAPG, CDR2, RBIS, SLC16A2, ZC3H11B, PPP3CA, TBC1D3G, H2BC12L, CT47A12, MRPL36, MAP3K1, PPP2R5A, LSM6, RPL36A, MTCP1, FBH1, PRIM1, MAPKAPK3, COQ3, IL17REL, CT47A5, SLC7A4, SMIM13, CLCN7, HEBP2, FBXO32, RBPMS, DNAJB7, KRABD2, GAGE10, TMEM140, TMEM186, TSR3, SLC17A5, TMEM259, STXBP6, RPS2, CCDC73, ARHGAP8, RPS16, DRC2, CDYL, YARS1, GEMIN8, GAS2L1, FIGNL2, NKAIN3, PARD3, BRICD5, MARK2, RALGAPA1, ADAMTS10, MANEAL, SAP30L, PPAN-P2RY11, BRMS1L, RPL36A-HNRNPH2, OTULIN, EEF1E1, YWHAH, CDIPT, RPS21, RALBP1, CXADR, TIPRL, ACTG1, DDRGK1, NATD1, PSORS1C1, SNX32, NPIPB9, PHF21B, ATP5PO, NANOGP8, SEC24D, TXNDC17, UQCR10, CACHD1, NMNAT3, ENOSF1, RAP2A, RPS10-NUDT3, PANK2, CREB3L4, RPL21, MRPS28, TMEM183A, ARGFX, POLR2H, NEMF, MPND, PIH1D2, GJD3, H3-5, HOXC9, SNRPF, HACD2, VPREB3, ESD, CHCHD1, RPL7, U2SURP, PTPN12, SNRPD2, TF, ALOX5, MRPL13, CKS2, KRTAP10-5, VAV2, WNT7B, COPZ1, EIF2B5, RPS23, CLPTM1L, TBCA, TSPY3, ZNF625, KLHL34, TMEM35B, CT47A3, COX5A, GPATCH4, HSFX3, NDUFA12, NDUFS5, TENM3, H4C3, PI4KA, UBL5, RPS8, KRTAP12-4, FKBP1C, SLC25A33, COQ4, IGFBP7, ABHD12, CSNK2B, PPAT, PNMA6A, TBC1D3I, MTDH, ANKRD33B, FUNDC2, PBX3, C19orf12, AKAP17A, ZFAND5, RPS19, MEX3D, MLEC, CDC16, FDPS, RPS13, LGALS2, CHDH, FAF1, DNAJC9, IFITM2, RARS2, TMA16, RPS12, TATDN1, KCTD3, SEPHS2, AHCYL1, TMEM167A, HNRNPD, COL6A1, TSPY4, RAB14, IGFLR1, MRPL17, RETREG2, SEC63, GAGE12E, LOC128125814, CHCHD10, MORC4, DNAJC15, SMDT1, RPS6KA3, ZSWIM9, MYPOP, TMEM238, KLHDC10, RAB15, RBM26, SEC61A2, GAGE12G, LIAS, TMEM60, BAZ1A, LMO2, RIMBP3, NDUFB6, H2AZ2, NUCKS1, TMEM191C, RPS27A, FABP5, ZMYM3, MCMDC2, EIF5AL1, GSC2, MYO19, MOGS, KRTAP10-9, SLC44A1, CGRRF1, WASF3, RRAS2, RSBN1L, PHF14, RSPO4, HMOX2, PCBP1, PDXP, SSX7, USF2, MGST3, CDC73, PALS2, ZCCHC9, NAIF1, KRTAP10-3, RAB18, RWDD1, SEC62, MPV17L, PIGH, TOPBP1, OR7C1, MACROH2A1, C6orf132, UBE2V2, SPATA25, SNX12, KCTD19, TMEM191B, BRD10, SYK, H2AC17, DTNBP1, SOX18, TSPY1, HSP90AA1, H2AB3, NR2F6, ASMT, SOBP, GMEB2, TM9SF3, CEBPB, CSTB, GK5, GAGE12J, SPINT1, RPL14, MT2A, TBC1D3B, LAPTM4B, ZNF830, ATXN2, CMC4, H3C13, TTF1, SRSF11, GGCX, COX6B1, SNAP29, KCNK6, NME2, SBK2, LARP1B, POLR2K, GRIN3B, ATP5MG, RNASE10, GAN, MPST, URI1, MAGI1, GULP1, DRAM1, TMEM129, NACA2, DYNLL1, PTGES2, BIN1, LYRM2, SUB1, PIGP, ADIPOR1, TMEM258, AFTPH, PNMA6F, BOP1, KIF24, PRRG3, RPL35, APRT, FLVCR1, CT47A4, CTDNEP1, KGD4, UFC1, EEF1AKMT1, SMYD3, HPCA, AFAP1L1, ZNF628, PABPN1, EIF2S3B, KLK10, CT47A7, DNAJC21, LIM2, DYNLL2, TGIF2-RAB5IF, H2BC13, B4GALT5, MSANTD5, PWWP2A, SMAP1, MRPL52, NKX2-4, CABLES1, TSSK2, BRI3BP, GOLPH3, SPRING1, KCNJ15, KRTAP10-7, SFT2D1, ZNF784, MAPK11, CTDP1, C15orf61, RWDD3, CREB3, AKR7A2, FAM246A, TSPAN3, TUBB2B, RIPK1, REEP3, SEC61B, MTIF3, CFD, TRAPPC2B, DDR1, OGFRL1, CATSPERH, TCEA1, CTXN1, AIP, TUSC1, BRCC3, SMIM10L2B, RPL36AL, KLHDC2, FNTA, TAF1D, CPSF4, NOL7, RAB4A, MAP3K10, CRYAA, UQCRH, HEY2, CTRB2, PKIG, H2AB1, TTLL10, SYTL5, GNA11, F8A3, S100A1, THAP11, PDS5A, RAD23B, ZDHHC20, EOLA1, RPP25, SPEF1, APPL1, MARCKS, KLK4, FGF18, MOSMO, MKKS, ATMIN, PIGBOS1, TMEM203, KLF5, ATPSCKMT, GBA1, MED7, CYRIB, FGGY, KRTAP10-12, RPL8, TGFB2, CDH22, CCN5, LYLDT1, RPL37A, TBC1D3D, GNAI2, PHIP, CYTH3, PWWP3A, FAM246B, LIMS3, IER3, CD82, ARMC10, PTGDR2, ANG, ITPA, EXOSC1, REX1BD, PHYHD1, FOXC1, TNFRSF6B, FIGN, NUDT16L1, APOO, ZC3H8, TVP23C, DUXA, FOXP3, PFDN5, RAB6D, DNALI1, CSNK1A1L, EMP2, EGFLAM, COX14, MAVS, C1orf122, H2BC12, DYNLT4, SEC11C, MCCD1, HNRNPLL, MYCL, ARHGAP5, PPP1R9A, UCK2, RP9, MBNL3, RMI2, S100A14, WTAP, LOC102724334, FOXM1, TM4SF5, RNPEP, MRPS24, ATP5MK, RPL5, MTRF1L, BHLHE22, RPL22L1, NQO2, CAMLG, TSPY9, PIP4P1, LRRCC1, H2AC14, PKD2L2, RPL41, SNRNP25, SLC37A4, C12orf60, DUSP15, HNRNPA1L3, KRTAP10-11, TMEM126A, STT3B, PICK1, RNF166, HOMER3, JOSD2, CD74, NRTN, RPL18, RPS18, SAA2-SAA4, CECR2, AMIGO2, MAGEE1, CDIN1, FZD8, MS4A4E, TMEM106B, UBE2S, ME2, TMEM200C, AFDN, RBPMS2, GLUD2, TSPO, KCMF1, NUDT4B, DNAAF4, IL6ST, NRBP2, ZBTB24, APIP, GTF2F2, SLC20A2, SARAF, PCNA, SWAP70, MRAP, PSMD7, MAP7D3, MXRA7, LARP6, EMID1, TTC39B, CLEC2D, MRPL1, PITX1, H1-10, TSPY8, RNF145, TIMM23, KLHL27, MAPK14, OLIG1, H2BC8, KMT5C, XKRX, RPL36, CBX7, RBX1, MTFP1, SNRPD1, PCP2, PGRMC2, LOC102724652, CLDN11, FOXJ1, CREM, RSAD1, EFNA4-EFNA3, MAP3K13, H2BC5, H4C9, PLPP1, TMEM120A, FOXC2, IL10RB, TLCD4-RWDD3, KLHDC7B, COX7C, NSUN4, KCTD17, LRRFIP1, PSMB8, APCDD1L, NIFK, PABPC3, SNX24, PHF23, SP5, UNC119B, C1orf162, HECTD1, NPIPA3, HNRNPUL2, DHFR, WDR45, RYK, ZNF579, H2AC7, GFRA4, TOMM7, WASHC3, IGLL1, CISD3, ARRB1, MAPKAP1, PGM2, RAB12, EIF3J, DGAT2, MIF4GD, FOXA2, SOX6, CT47A2, TRADD, CTSH, EVA1B, RPL24, ARL2BP, ATP8B1, MTCH1, RPL17-C18orf32, FUT6, SUV39H1, IMPA2, JKAMP, DYNLT3, CTAG1A, PARP2, NAALADL1, RIMBP3C, CT47A10, FILIP1, RAB40AL, BOLA3, NBPF14, GATA6, MLLT10, IRS4, BICD2, PPP1R2B, UBE2T, SYCN, TBC1D3, WWC1, CHML, GGTLC2, FOXS1, TMA7B, YBX3, ST20-MTHFS, CRHBP, MT1G, CISD1, JUND, TRMT1L, PITPNA, CCDC178, NPIPA2, LSM3, AGAP4, LHFPL4, SUN2, KRTAP12-3, AIMP1, RNF5, GKAP1, APOE, IL17D, MIOS, TAF10, TCTA, SOX2, RPL13A, OXLD1, PEAK3, MRPS18C, SLC35G3, DYNLT1, PPP2CB, CASK, JMY, BPNT2, ABHD17A, MARVELD2, CDK8, HNRNPAB, SAV1, RAB5IF, RHOQ, H2BW1, RPL23, MED31, RPL18A, NPIPB7, SULT1A1, UBE2R2, TSLIG3B, QTGAL, POLE4, ARL10, ATG4D, CD151, IFT25, SSBP4, SAMD5, SAPCD2, LSP1, ARPC5L, IRX3, ZCWPW2, ITGB3BP, C2CD4C, SUCO, ZNF837, CLDN9, TCF15, TPBG, MARK1, PPP2R5E, BTBD6, FRAT2, TERF2IP, TRIM56, FGFBP2, PPP1CC, TSPY2, CCDC122, GNG13, ENOX2, MAZ, TLCD1, HBG2, TVP23C-CDRT4, MBD2, GALNT1, PAPOLA, DHTKD1, BCL2L2-PABPN1, B3GNT9, DUT, WDR82, P4HA2, ORMDL1, CITED4, SP6, COX7B, COP1, TMEM165, CT47A9, TUBA1A, PPP1R42, EMC8, AP3D1, SURF1, SPPL2A, HDGFL1, AIRE, EIF4EBP2, TET1
Column: pbio.3001682.s004.xlsx-deseq_TypeIIvsMorula_dn-Type_II_arrested_versus_morula_down-regulated
Caption: **S4 Data**  All differentially regulated genes/TEs identified in this study.(XLSX)  Click here for additional data file

Genes (1264): H2AB1, CREM, JMY, TPGS1, PDS5A, SLC20A2, RPL36A-HNRNPH2, UBE3A, DNAJC21, EEF1E1, TMEM200C, GAN, C9orf40, NKAIN3, TXNL4A, TMEM258, SYTL5, TIPRL, RIMBP3B, RPL17-C18orf32, UAP1, SSTR4, NOL7, SULT1A2, PFDN5, GNA11, LYN, PILRA, HACD2, IFT25, S100A14, NSRP1, AK6, TM4SF5, FNTA, DHRS11, NUCKS1, EIF2B5, DNALI1, RPS19, GDE1, NBPF10, NDUFB2, THAP11, PLBD1, DYNC2I1, TUBA1A, KATNA1, SETD6, OTULIN, CRYBB1, SMIM20, COP1, COMMD6, MYCL, TSPY1, HNRNPDL, RNASE10, RPS6KA3, FYN, ARL4A, POLR2K, IFT74, RPS10, PKIG, PSMB4, TAS2R14, DPP4, DDRGK1, XKRX, PAPOLA, RIPK1, MBD2, ZNF236, METTL22, SFT2D1, MTDH, UBE2D2, TRIB1, COQ3, GFRA4, TLCD4-RWDD3, AFG3L2, GJD3, MPV17L, TSSK2, RENBP, RSBN1L, ERLEC1, MTFP1, IGLL1, HECTD1, CLDN11, TBC1D3H, TMEM256, TMEM11, ASPNAT, PGAM4, MIS18A, CITED4, AIP, HEY2, GTF3C4, BHLHE22, PICK1, RNF145, SNX24, IER3, DYNLL2, ASMT, ABHD17C, DDR1, RPS13, EMC8, MEIOB, SMIM26, PHF20L1, MLEC, MRPS10, AGAP9, KHDC1L, OCEL1, CMC4, MEX3D, VPREB1, GAGE12G, LCTL, SNAP29, ZNF740, CD74, UBE2E1, GAGE12J, TMEM259, GNAI2, ATP5MGL, LYG2, GOLPH3, P4HA2, AKAP17A, PURB, SRMS, CHDH, PIGH, NRTN, H4C9, COQ5, SDAD1, P4HA1, ZNRF3, GK5, RNF39, HNRNPLL, FGGY, RAP2A, ZMAT3, FILIP1, SPEF1, NEK7, RMI2, PHF14, ADIPOR1, RARS2, LAMA1, TSR3, RAP1A, TRMT1L, H3C11, WDR82, COQ4, HOMER3, C2CD4C, RPL39, CT47A6, TCF12, POLE4, PHYHD1, AIMP1, ZMAT2, SSBP4, CMC1, SF3B5, COCH, EIF5AL1, HDGFL1, AAMDC, TOPBP1, PLEKHH1, CIMAP1B, PMEPA1, KCNJ15, SYPL1, C20orf144, PSORS1C1, CERS1, TUSC1, ATXN2, LHFPL4, OGFOD3, SLC16A2, PCNX2, DRC2, ATP5MK, C6orf132, RIMBP3C, KMT5C, NQO2, AFAP1L1, CREBL2, TCTA, AVP, RPS2, PPP1R2B, WASHC3, CD151, MOSMO, UQCR10, RBBP8NL, COPS9, AKR7A2, YWHAH, CYRIB, RBFA, TMEM74B, STT3B, RHOB, LYSET, MRPS28, IPMK, AKR1C3, FKBP1B, ENC1, IRF2BP1, PBX3, PRKX, FGFBP2, ARHGAP5, URI1, PDSS1, H4C3, TMEM129, NBPF14, APPL1, SLC17A5, IGFLR1, UBE2T, NPIPA2, MYPOP, SEC11C, SLC22A17, TLE1, TM9SF3, SOX2, SNX32, SLC25A15, CREB3, IFITM2, BCL2L2-PABPN1, KDM4C, ZNF628, AFTPH, SAP30L, ALOX5, TMEM65, BRWD3, TSPY10, RPL30, SLC25A33, SOWAHD, GALNT1, RPP40, FOXI3, CATSPERH, ETNPPL, GNAQ, TBC1D3F, ZBTB44, HDGFL2, PPP1R9A, KCTD19, RPL28, SLC61A1, NDUFA12, BHLHE23, TRAPPC2B, REP15, BRCC3, AVPR2, EOLA1, UBE2Q1, RPS29, HBG2, GAGE10, FGF13, RPL24, GAS2L1, FOXM1, GRB10, CDR2, ADAMTS10, SEC24D, MTCP1, CAPNS1, PNMA6F, LYLDT1, PABPC3, C1orf122, AGAP4, PGP, IL17D, AP3D1, MRPS21, ABHD12, CSNK2A3, FAM168B, ACSL3, GXYLT2, TXNDC17, FDPS, PHF21B, SUV39H1, MCCD1, COX7C, DPRX, C20orf204, CTAG1A, KDM2B, RPL8, PARD3, NFATC2IP, ORMDL1, MARVELD3, ATMIN, H3C13, NETO2, POP5, MAP3K10, SYCE3, KCTD17, GMEB2, TTF1, ZFAND5, NMNAT3, DUSP15, RIMBP3, NLK, PPP2R5E, SYVN1, E2F3, KCMF1, CGRRF1, DHX36, EIF2S3B, UQCC2, NUDT4B, PPP2R5A, B4GALT5, FOXC1, THOC7, PANX2, CCDC175, YBX3, SLC25A5, SHISAL1, HMOX2, COL6A1, CHCHD1, HSP90AA1, NPIPB9, ZCCHC3, ANKRD60, SPTLC2, C15orf61, CISD1, TET1, RPL14, ARID1A, PDCL2, MPND, TMEM147, ARR3, GDF11, RHOQ, BAIAP2L2, AMIGO2, RPL37A, TSPY4, ATP5PO, RPL7, ZMYM3, EXOSC1, HNRNPA1L3, DUSP9, MIOS, PGRMC2, PABPN1, HOXC9, PRMT5, FMR1, TMEM35B, TMEM186, S100A10, CDH22, GAGE12E, PTGDR2, SAV1, C19orf84, RPS10-NUDT3, PDXP, RPL26, CT47A9, SLC25A43, FZD8, TATDN1, FUNDC2, ZBTB7A, CDC73, SP6, BTBD6, COX7B2, AHCYL1, GNG5, MRPL52, DBF4, CCM2L, C9orf43, TGIF2-RAB5IF, MAPK14, DNAJC25-GNG10, FRAT2, PCBD2, H2AB3, RSAD1, ZDHHC20, RALGAPA1, DNAJC15, SPPL2A, CLEC2D, CFD, ARRB1, DDX1, ARMC10, KCNK6, COX7B, ZNF625, KRTAP10-8, MAGEE1, RBIS, UQCRHL, H2AZ2, NDUFB6, PTH2, TIMM29, PWWP3A, SAMD5, NUPR2, RBM26, RBMS1, H2BC13, RPS11, DLAT, MARK1, MRPS27, PLEKHA8, TBC1D3, PDCD7, AKR7A3, XIAP, MS4A4E, SOX4, RPS20, EEF1AKMT1, KLHL27, BOLA3, SLC7A4, CSNK2B, PARP2, SNRPD2, SOBP, NPIPB8, LATS2, SSX7, WBP2NL, HSPE1, TSPO, WNT7B, KRTAP10-5, H2AC17, MALSU1, ITGB7, FECH, TERF2IP, LILRA4, DHFR, POLR2H, TPBG, TRMO, GAGE12C, MTHFD2L, VHL, NATD1, DYNLT1, ABHD1, L1TD1, SOX18, BRICD5, TNFRSF6B, LSP1, BAMBI, CDC16, CCDC178, SOX3, MOGS, DNAJB2, BLOC1S4, BASP1, CSTB, CPSF4, RAB4A, MRPL17, RNF5, LIAS, FGF18, YDJC, RPL19, UQCRH, PSMB8, KTI12, RWDD1, NT5DC1, H1-10, SLC37A4, KCNQ2, NOG, CIAO2A, NBL1, REC8, TIMM23, MED31, FUT6, TTC39B, H2AC20, RBX1, SBK2, CXADR, LAPTM4B, PANK2, ERBB2, H2BC12, MRPL13, MTHFS, JOSD2, NDUFAF2, SMDT1, NEDD8-MDP1, ANKRD33B, ZC3H8, PGM2, TRIM24, AIRE, SRSF11, CTAG1B, GIP, GDF1, SAT2, MANEAL, MACROH2A1, FBH1, SMYD2, SRP19, CCDC112, RPL36, RPS7, UNC119B, SP5, CHML, SH3GLB2, BTBD3, MAP3K13, JUND, TSEN15, PNPLA5, PTPN12, RHOV, SOD1, ATP8B1, H2AB2, MAPK1, RPL18A, SWAP70, CHCHD10, UBXN8, CDK8, ANKRD26, CT47A1, RAB18, RPRML, MARK4, C1orf162, PPAN, TRADD, FAM241A, PUS3, PCNA, PAGR1, TMEM183A, ANKRD55, WTAP, PEAK3, VPREB3, BRD10, PNMA6A, UBL5, CACHD1, IER5, CLN6, ITIH6, SELENOO, TMEM54, DSE, PDZD8, CIMIP2A, UBE2S, PRIM1, RPL23, RSPO4, TAF1D, KRTAP10-3, BRMS1L, ATP11C, OGFRL1, LYRM2, SARAF, NSUN4, PITPNC1, TYRO3, MT1G, PIH1D2, S100A1, SMIM10L2B, LSM6, SNRNP25, RBPMS2, MLLT10, CPEB3, RP9, QTGAL, MAN1A2, ARPC5L, PPP2CB, TUBB4B, PPP1R42, CD209, ALG5, WDR45, LNX1, MPRIP, GSC2, HOXB4, BAZ1A, MAGI1, ZNF837, DMAC1, CASK, SMYD3, RAD23B, FOXJ1, UBE2R2, RAB14, DGKH, SMIM10L1, PITPNA, TIMM10, TBC1D3K, MIEN1, NAPG, PCP2, TBC1D3D, ANG, EVA1B, COLEC12, TMSB15B, RPL18, CTXN1, ANO8, ERN2, ATP5MG, SELENOT, TBC1D3I, CLPTM1L, CDC34, EBPL, SMIM10L2A, ATP5MF, MICOS13, PAFAH1B3, KRI1, RPL36AL, PLEKHA1, TMEM106B, LAMP1, NDUFA1, ZDHHC16, MCMDC2, KRTAP10-7, GTF2F2, TRIR, GPR4, PPP2R5D, CCDC73, MRPL1, TCF15, MAPKAP1, MAZ, COX14, RPS8, OR7C1, SUN2, ZNF830, CLEC11A, CDIPT, TMEM140, KRTAP10-12, RPS21, ZNF674, SLC37A3, LANCL2, HPCA, HSFX1, GGA2, DFFA, GALNT6, VAV2, SLC16A8, MRAP, KCNMB4, RPL5, GGTLC2, MYL5, TUBB3, OXCT1, TBCA, BRD7, RAB4B, MARCKS, RPL35, TUBB2B, IL17RA, RPL36A, GAGE12H, SLC35B1, REEP3, FAM120A, GGTLC1, DNAJC19, CT47A5, CAMLG, RPS24, TLCD1, MFF, LGALS2, LRRFIP1, GBA1, PIGBOS1, EMID1, CD53, CSK, RPP25, KIF24, RAB5IF, FA2H, MMP11, RAB6D, TVP23C, ZFYVE28, HRH3, GJA1, UFC1, KIN, PRDM14, SEPTIN3, APRT, LRRC37B, TDP2, H2BC5, TSPY9, LRRCC1, CT47A7, RBM15B, NTSR1, PPAT, EIF4EBP2, MRPL15, ARL10, POGK, OSM, CHRNA5, DRAM1, TMEM101, TMEM238, FAF1, USF2, FKBP1C, H2AC14, APOO, ENY2, CYTH3, SOX10, DNAJC9, RPP21, ZNF581, EPRS1, CCDC174, TBC1D3G, PHIP, IL6ST, CHMP4B, DYNLL1, RPLP2, ADRA1D, ETV2, CCT8, RBPMS, KGD4, LOC102724652, MT2A, LRFN4, ZC3H11B, MYO1C, RALBP1, NTNG1, HNRNPAB, C19orf85, SWI5, IMPA2, CREB3L4, CKS2, COX6B1, GPATCH4, MARK2, RYK, KLF5, SLC35G3, B3GNT9, NUDT6, TM9SF1, KLK10, GNG10, C19orf12, SNRPD1, NTN5, RPS27A, ZSWIM9, CECR2, GRIN3B, LMO2, STXBP6, TMEM191B, SEC62, UCK2, OLIG1, ACTL10, U2SURP, MAP7D3, PPP3CA, TEX261, SPATA25, CCN5, CEACAM19, CTSH, DUXA, ME2, MDP1, GPR174, TOMM20L, MTCH1, KLHDC7B, CBX7, SNX12, SYK, ENAH, CFDP1, SEPHS2, MPST, NDUFB8, IKBIP, DGAT2, NME2, NEMF, MOV10L1, TIAL1, H2BC12L, KRTAP10-9, PPM1N, BPNT2, NPBWR2, MYO19, GAREM1, CABLES1, STKLD1, KHDRBS3, IGFBP7, NDUFS5, RNF31, ZCWPW2, ABRAXAS1, ARGFX, TSPY3, MAP1LC3B2, NPIPB7, H2BC17, CLDN9, RHCE, SPRING1, RPS23, TMEM167A, APCDD1L, ARRDC4, LARGE2, SLC44A1, SMIM45, NAP1L1, RRAS2, TRPM2, ERCC8, PSMD7, NKX2-4, SLA2, KLHDC10, RPAIN, ENOSF1, MED7, TBC1D3E, FBXO32, SEC61B, MAPKAPK3, NSA2, CT47A3, GAGE12F, KLK4, PURA, IRX3, HSFX2, ATP5F1B, GAGE12D, DYNLT3, SMIM13, ATG10, ITPA, ZNF888, BIN1, MAP3K1, RNF166, DPH6, NRBP2, WEE1, CT47A8, GKAP1, DNAJB7, RPL21, MTCL1, LARP1B, HNRNPA1L2, VKORC1L1, PNRC1, C12orf60, CT47A10, ASPDH, NANOGP8, ABHD17A, LIM2, GAL3ST1, TCEA1, APOE, LARP6, MSRB3, REX1BD, CDYL, H3-5, RPS12, COX5A, SETSIP, IRS4, TSPY8, CTDP1, SSRP1, AMMECR1, DTNBP1, GALR3, RIC8B, RPL13A, POU5F1B, NIFK, RAB12, DUT, NCBP1, TOMM70, NR2F6, RPL41, TGFB2, PNCK, TECPR1, OXLD1, CSNK1A1L, CACNG6, MARVELD2, NPIPA7, URGCP-MRPS24, FOXP3, HNRNPUL2, ZNF784, SPINT1, CTDNEP1, NPIPA3, ZNF385C, ERAS, FIGN, TPT1, TBC1D3C, TSPY2, MGST3, KLHDC2, MRPL36, SURF2, IL17REL, RCOR1, TMA16, HEBP2, ACTG1, CEBPB, TRIM39-RPP21, CHST11, ZNF516, SLC6A8, ARHGAP8, MORC4, NDUFB4, ABHD16B, TF, SMARCA4, AKAP12, PTGES2, GOSR1, EMP2, TENM3, FLVCR1, NSMAF, BRI3BP, TSLIG3B, B3GAT2, CDC25B, FOXA2, MBNL3, TMEM120A, TOMM7, SLC25A6, TMEM203, TYW3, APIP, CTSB, KCTD3, PAFAH1B1, LRRC37A, ARL2BP, SAPCD2, SULT1A1, CT47A4, ZNF579, RAB40AL, TRIM33, WWC1, PRRG3, NAIF1, GLRX2, RXYLT1, JKAMP, MTIF3, TCEAL8, ESD, KPNB1, CLDND2, GNG13, HEATR4, TTLL10, KLHL34, ST20-MTHFS, PIP4P1, NHSL2, ESRRB, ROCK1, CCDC188, SHISA8, YARS1, CHRNB3, UTP3, H2BW1, MPC1L, TRPT1, RETREG2, HSFX3, MRPS18C, OAZ3, NAALADL1, SCRT2, BICD2, LSM5, CCDC122, TMEM165, MTRF1L, MAPK11, VCF2, PHF23, GLUD2, DNAAF4, SRD5A3, KIF16B, PLPP1, MRPS24, RNF225, CLCN7, RPS18, HBE1, PEA15, EXOSC8, CT47A12, LSM7, F8A3, AIDA, EIF3J, SURF1, HOMER1, MORF4L1, RNPEP, DONSON, EIF3K, GATA6, UBE2V2, RGS10, BCL6, PKD2L2, SPTSSA, LSM3, ATPSCKMT, RPL22L1, CDIN1, RPS16, MXRA7, SNAPIN, ZCRB1, H2AC7, MAVS, UBE2L5, PPP1CC, TESC, SUCO, CT47A2, GRAPL, NBPF19, H2AC15, TRIM65, MIF4GD, AFDN, LKAAEAR1, ALG1L2, ATG4D, KRTAP12-4, SEC63, CT47A11, TMEM126A, IL10RB, GEMIN8, RAB15, DYNLT4, STK17A, TSPAN3, DHTKD1, PABPC1, PITX1, FABP5, CTRB2, H2BC18, NPIPB6, PPAN-P2RY11, KRTAP10-11, GGCX, TMEM60, PWWP2A, GLRX5, WASF3, SYCN, NUDT16L1, SAA2-SAA4, LPO, TRIM28, PRKCI, MRPL16, PI4KA, MTX1, NDUFS4, TBC1D3B, TMEM191C, ISY1, BOP1, TMBIM4, TEKT4, PIGP, SNRPF, SNRNP70, ANKRD11, RAB6C, TMEM164, TRIM56, MKKS, CYREN, EIF3F, FOXS1, CRYAA, ZCCHC9, CD82, RWDD3, PNKP, EGFLAM, KPNA4, PRP4K, NALF2, TAF10, CISD3, SREK1IP1, TVP23C-CDRT4, ENOX2, SLC35E4, CRHBP, FOXC2, ANXA11, HOOK3, SMAP1, HNRNPD, GULP1, CENPW, TIMM8B, KRABD2, KLHL42, SUB1, FBXO9, RUNDC1, ITGB3BP, C1QTNF5, GABPB2, MAP3K8, CBX4, TAP1, NACA2, UCN, LIMS3, ZBTB24, SOX6, FIGNL2, PCSK1N, PCBP1, SEC61A2, COPZ1, PDE8A, KRTAP12-3, ST3GAL3, VPS26B
Column: pbio.3001682.s004.xlsx-deseq_TypeIIvsMorula_dn-Unnamed_1
Caption: **S4 Data**  All differentially regulated genes/TEs identified in this study.(XLSX)  Click here for additional data file

Genes (82): PRAMEF15, H2BC21, TRIM49, TGFBR3L, SH3D19, DBR1, AKAP17A, SULF2, RFPL2, VCX, MBD3L2, TRIM43B, PMAIP1, APOE, NPTX2, ID2, H4C12, MED26, H3Y1, TSPY1, GADD45A, FTH1, RDH10, H2BC11, TRIM49D2, CNFN, UBE2S, FBXW7, MBD3L2B, THAP12, PRAMEF5, H2BC9, BTG1, ZNF208, STK17B, H2BC17, IFNGR2, CT45A10, RHOXF1, BEST1, RFPL4A, TMEM160, ARHGAP10, GADD45B, H3C12, COPRS, ARC, FOSB, TRIM43, H2AC6, MDM2, PAGE1, CYP51A1, C19orf81, GDF15, PRAMEF4, H2BC12, CPM, H2BC5, IRAG2, B2M, TMEM107, PRAMEF14, VCX2, TRIM49D1, VCX3A, VCX3B, H2AC17, PRAMEF9, VCY1B, ZNF596, CPHXL2, PRAMEF6, PARP16, CT45A1, SLC34A2, H2BC8, LRP6, VCY, MAP1B, H4C11, RPS3A
Column: pbio.3001682.s004.xlsx-deseq_TypeIIIvsE4_up-Type_III_arrested_versus_E4_up-regulated
Caption: **S4 Data**  All differentially regulated genes/TEs identified in this study.(XLSX)  Click here for additional data file

Paper: PMC9246109 (part 7 of 9)
